Paper: PMC5118704
Gene lists read by software from the paper's tables and supplementary files (Rummagene). Names were converted to human gene symbols, whatever the organism studied; row order is not kept.

Column: srep37455.nxml--Genes
Caption: (Fig. 3D) in family F10. This variant is predicted to be benign with polyphen-2 (**Table 3**)  Homozygous regions and mutations identified in this studyCNGB3CNGB1ABCA4NR2E3RPE65PROM1EYSPDE6BFAM161ACERKL
Genes (20): ABCA4 ANKAR CERKL CNGB1 CNGB3 COL3A1 CWC22 EYS FAM161A FSIP2 ITGA4 LRP2 NCKAP1 NR2E3 PDE1A PDE6B PPIG PROM1 RPE65 ZNF804A

Column: srep37455.nxml--Family_ID
Genes (10): ATP5PF F10 F11 F12 F2 F3 F5 F7 F8 F9

Column: srep37455.nxml--Gene
Genes (10): ABCA4 CERKL CNGB1 CNGB3 EYS FAM161A NR2E3 PDE6B PROM1 RPE65
